Paper: PMC7462778
Source: Rummagene, which extracts columns of genes from supplementary tables. Genes are given as human symbols even where the study used another organism, and not in the table's order.

Column: mmc1.xlsx-Table_S2-Unnamed_3
Caption: Supplementary data 1
Genes (107): ACTRT3, ADH5, ALX1, APLP1, ARMC9, ARMCX2, ASCC3, ATP11C, BBS9, BCKDHB, BMPR1A, BOD1, C14orf119, CCL26, CDC123, CDH6, CENPH, CENPI, CPSF3, DACT1, DCUN1D5, DDX1, DHX15, DIAPH3, DIMT1, DLGAP5, DNMT3B, DPH3, DTD1, EIF2AK4, EIF2B3, ERCC2, FANCB, FGF2, FST, FZD2, GBE1, GDF3, GNL2, GPR176, GPX8, HAS2, HAT1, HAUS1, HAUS6, HDAC2, HDX, HESX1, HMGA2, HTR7, IARS1, ICMT, IGF2BP1, INHBE, IPO5, KIF20A, KIF7, LIN28B, MED20, MIS18A, MMADHC, MRPL3, MSH6, MTHFD1L, MTHFD2, MTREX, MYCN, NMNAT2, NREP, ORC1, OSTC, PAICS, PDHB, PFAS, PLAA, PLRG1, RAB3B, RAD1, RARS1, RARS2, RIOK2, ROR1, RPF2, RRAS2, RTRAF, SAMM50, SEC11A, SIRAL1, SLC24A1, SLC25A3, SNRPD3, SNX8, SOHLH2, TBC1D16, TBCE, TET1, TEX10, TM2D2, TRIM24, TRNT1, TRPC4, UBE2K, UGGT2, UTP6, XPOT, XRCC5, XXYLT1

Column: mmc1.xlsx-Table_S2-Unnamed_4
Caption: Supplementary data 1
Genes (5): CDH2, SNAI1, TGFB1, ZEB1, ZEB2

Column: mmc1.xlsx-Table_S2-Unnamed_5
Caption: Supplementary data 1
Genes (124): ABL1, ANAPC1, ANAPC10, ANAPC11, ANAPC13, ANAPC2, ANAPC4, ANAPC5, ANAPC7, ATM, ATR, BUB1, BUB1B, BUB3, CCNA1, CCNA2, CCNB1, CCNB2, CCNB3, CCND1, CCND2, CCND3, CCNE1, CCNE2, CCNH, CDC14A, CDC14B, CDC16, CDC20, CDC23, CDC25A, CDC25B, CDC25C, CDC26, CDC27, CDC45, CDC6, CDC7, CDK1, CDK2, CDK4, CDK6, CDK7, CDKN1A, CDKN1B, CDKN1C, CDKN2A, CDKN2B, CDKN2C, CDKN2D, CHEK1, CHEK2, CREBBP, CUL1, DBF4, E2F1, E2F2, E2F3, E2F4, E2F5, EP300, ESPL1, FZR1, GADD45A, GADD45B, GADD45G, GSK3B, HDAC1, HDAC2, MAD1L1, MAD2L1, MAD2L2, MCM2, MCM3, MCM4, MCM5, MCM6, MCM7, MDM2, MYC, ORC1, ORC2, ORC3, ORC4, ORC5, ORC6, PCNA, PKMYT1, PLK1, PRKDC, PTTG1, PTTG2, RAD21, RB1, RBL1, RBL2, RBX1, SFN, SKP1, SKP2, SMAD2, SMAD3, SMAD4, SMC1A, SMC1B, SMC3, STAG1, STAG2, TFDP1, TFDP2, TGFB1, TGFB2, TGFB3, TP53, TTK, WEE1, WEE2, YWHAB, YWHAE, YWHAG, YWHAH, YWHAQ, YWHAZ, ZBTB17

Column: mmc1.xlsx-Table_S2-Unnamed_6
Caption: Supplementary data 1
Genes (23): EXO1, LIG1, MLH1, MLH3, MSH2, MSH3, MSH6, PCNA, PMS2, POLD1, POLD2, POLD3, POLD4, RFC1, RFC2, RFC3, RFC4, RFC5, RPA1, RPA2, RPA3, RPA4, SSBP1

Column: mmc1.xlsx-Table_S2-Unnamed_7
Caption: Supplementary data 1
Genes (94): ACVR1, ACVR1B, ACVR1C, ACVR2A, ACVR2B, AMH, AMHR2, BAMBI, BMP2, BMP4, BMP5, BMP6, BMP7, BMP8A, BMP8B, BMPR1A, BMPR1B, BMPR2, CDKN2B, CHRD, CREBBP, CUL1, DCN, E2F4, E2F5, EP300, FBN1, FMOD, FST, GDF5, GDF6, GDF7, GREM1, GREM2, HAMP, HJV, ID1, ID2, ID3, ID4, IFNG, INHBA, INHBB, INHBC, INHBE, LEFTY1, LEFTY2, LTBP1, MAPK1, MAPK3, MICOS10-NBL1, MYC, NBL1, NEO1, NODAL, NOG, PITX2, PPP2CA, PPP2CB, PPP2R1A, PPP2R1B, RBL1, RBX1, RGMA, RGMB, RHOA, ROCK1, RPS6KB1, RPS6KB2, SKP1, SMAD1, SMAD2, SMAD3, SMAD4, SMAD5, SMAD6, SMAD7, SMAD9, SMURF1, SMURF2, SP1, TFDP1, TGFB1, TGFB2, TGFB3, TGFBR1, TGFBR2, TGIF1, TGIF2, THBS1, THSD4, TNF, ZFYVE16, ZFYVE9

Column: mmc1.xlsx-Table_S2-Unnamed_8
Caption: Supplementary data 1
Genes (160): APC, APC2, AXIN1, AXIN2, BAMBI, BTRC, CACYBP, CAMK2A, CAMK2B, CAMK2D, CAMK2G, CBY1, CCN4, CCND1, CCND2, CCND3, CER1, CHD8, CREBBP, CSNK1A1, CSNK1A1L, CSNK1E, CSNK2A1, CSNK2A2, CSNK2A3, CSNK2B, CTBP1, CTBP2, CTNNB1, CTNNBIP1, CTNND2, CUL1, CXXC4, DAAM1, DAAM2, DKK1, DKK2, DKK4, DVL1, DVL2, DVL3, EP300, FBXW11, FOSL1, FRAT1, FRAT2, FZD1, FZD10, FZD2, FZD3, FZD4, FZD5, FZD6, FZD7, FZD8, FZD9, GPC4, GSK3B, INVS, JUN, LEF1, LGR4, LGR5, LGR6, LRP5, LRP6, MAP3K7, MAPK10, MAPK8, MAPK9, MMP7, MYC, NFATC1, NFATC2, NFATC3, NFATC4, NKD1, NKD2, NLK, NOTUM, PLCB1, PLCB2, PLCB3, PLCB4, PORCN, PPARD, PPP3CA, PPP3CB, PPP3CC, PPP3R1, PPP3R2, PRICKLE1, PRICKLE2, PRICKLE3, PRICKLE4, PRKACA, PRKACB, PRKACG, PRKCA, PRKCB, PRKCG, PSEN1, RAC1, RAC2, RAC3, RBX1, RHOA, RNF43, ROCK2, ROR1, ROR2, RSPO1, RSPO2, RSPO3, RSPO4, RUVBL1, RYK, SENP2, SERPINF1, SFRP1, SFRP2, SFRP4, SFRP5, SIAH1, SKP1, SMAD3, SMAD4, SOST, SOX17, TBL1X, TBL1XR1, TBL1Y, TCF7, TCF7L1, TCF7L2, TP53, TPTEP2-CSNK1E, VANGL1, VANGL2, WIF1, WNT1, WNT10A, WNT10B, WNT11, WNT16, WNT2, WNT2B, WNT3, WNT3A, WNT4, WNT5A, WNT5B, WNT6, WNT7A, WNT7B, WNT8A, WNT8B, WNT9A, WNT9B, ZNRF3

Column: mmc1.xlsx-Table_S2-Unnamed_9
Caption: Supplementary data 1
Genes (59): AKT1, AKT2, AKT3, BAD, CASP9, CDC42, HRAS, HSPB1, JMJD7-PLA2G4B, KDR, KRAS, MAP2K1, MAP2K2, MAPK1, MAPK11, MAPK12, MAPK13, MAPK14, MAPK3, MAPKAPK2, MAPKAPK3, NFATC2, NOS3, NRAS, PIK3CA, PIK3CB, PIK3CD, PIK3R1, PIK3R2, PIK3R3, PLA2G4A, PLA2G4B, PLA2G4C, PLA2G4D, PLA2G4E, PLA2G4F, PLCG1, PLCG2, PPP3CA, PPP3CB, PPP3CC, PPP3R1, PPP3R2, PRKCA, PRKCB, PRKCG, PTGS2, PTK2, PXN, RAC1, RAC2, RAC3, RAF1, SH2D2A, SHC2, SPHK1, SPHK2, SRC, VEGFA

Column: mmc1.xlsx-Table_S2-Unnamed_10
Caption: Supplementary data 1
Genes (53): ADAM17, APH1A, APH1B, ATXN1, ATXN1L, CIRSR, CREBBP, CTBP1, CTBP2, DLL1, DLL3, DLL4, DTX1, DTX2, DTX3, DTX3L, DTX4, DVL1, DVL2, DVL3, EP300, HDAC1, HDAC2, HES1, HES5, HEY1, HEY2, HEYL, JAG1, JAG2, KAT2A, KAT2B, LFNG, MAML1, MAML2, MAML3, MFNG, NCOR2, NCSTN, NOTCH1, NOTCH2, NOTCH3, NOTCH4, NUMB, NUMBL, PSEN1, PSEN2, PSENEN, PTCRA, RBPJ, RBPJL, RFNG, SNW1

Column: mmc1.xlsx-Table_S2-Unnamed_11
Caption: Supplementary data 1
Genes (129): ABL1, ABLIM1, ABLIM2, ABLIM3, ARHGEF12, CDC42, CDK5, CFL1, CFL2, CHP1, CHP2, CXCL12, CXCR4, DCC, DPYSL2, DPYSL5, EFNA1, EFNA2, EFNA3, EFNA4, EFNA5, EFNB1, EFNB2, EFNB3, EPHA1, EPHA2, EPHA3, EPHA4, EPHA5, EPHA6, EPHA7, EPHA8, EPHB1, EPHB2, EPHB3, EPHB4, EPHB6, FES, FYN, GNAI1, GNAI2, GNAI3, GSK3B, HRAS, ITGB1, KRAS, L1CAM, LIMK1, LIMK2, LRRC4C, MAPK1, MAPK3, MET, NCK1, NCK2, NFAT5, NFATC1, NFATC2, NFATC3, NFATC4, NGEF, NRAS, NRP1, NTN1, NTN3, NTN4, NTNG1, PAK1, PAK2, PAK3, PAK4, PAK5, PAK6, PLXNA1, PLXNA2, PLXNA3, PLXNB1, PLXNB2, PLXNB3, PLXNC1, PPP3CA, PPP3CB, PPP3CC, PPP3R1, PPP3R2, PTK2, RAC1, RAC2, RAC3, RASA1, RGS3, RHOA, RHOD, RND1, ROBO1, ROBO2, ROBO3, ROCK1, ROCK2, SEMA3A, SEMA3B, SEMA3C, SEMA3D, SEMA3E, SEMA3F, SEMA3G, SEMA4A, SEMA4B, SEMA4C, SEMA4D, SEMA4F, SEMA4G, SEMA5A, SEMA5B, SEMA6A, SEMA6B, SEMA6C, SEMA6D, SEMA7A, SLIT1, SLIT2, SLIT3, SRGAP1, SRGAP2, SRGAP3, UNC5A, UNC5B, UNC5C, UNC5D

Column: mmc1.xlsx-Table_S2-Unnamed_12
Caption: Supplementary data 1
Genes (17): ACE, ACE2, AGT, AGTR1, AGTR2, ANPEP, CMA1, CPA3, CTSA, CTSG, ENPEP, LNPEP, MAS1, MME, NLN, REN, THOP1

Column: mmc1.xlsx-Table_S2-Unnamed_13
Caption: Supplementary data 1
Genes (69): ACAA1, ACADL, ACADM, ACOX1, ACOX2, ACOX3, ACSL1, ACSL3, ACSL4, ACSL5, ACSL6, ADIPOQ, ANGPTL4, APOA1, APOA2, APOA5, APOC3, AQP7, CD36, CPT1A, CPT1B, CPT1C, CPT2, CYP27A1, CYP4A11, CYP4A22, CYP7A1, CYP8B1, DBI, EHHADH, FABP1, FABP2, FABP3, FABP4, FABP5, FABP6, FABP7, FADS2, GK, GK2, HMGCS2, ILK, LPL, ME1, MMP1, NR1H3, OLR1, PCK1, PCK2, PDPK1, PLIN1, PLTP, PPARA, PPARD, PPARG, RXRA, RXRB, RXRG, SCD, SCD5, SCP2, SLC27A1, SLC27A2, SLC27A4, SLC27A5, SLC27A6, SORBS1, UBC, UCP1

Column: mmc1.xlsx-Table_S2-Unnamed_14
Caption: Supplementary data 1
Genes (267): AKT1, AKT2, AKT3, ARRB1, ARRB2, ATF2, ATF4, BDNF, BRAF, CACNA1A, CACNA1B, CACNA1C, CACNA1D, CACNA1E, CACNA1F, CACNA1G, CACNA1H, CACNA1I, CACNA1S, CACNA2D1, CACNA2D2, CACNA2D3, CACNA2D4, CACNB1, CACNB2, CACNB3, CACNB4, CACNG1, CACNG2, CACNG3, CACNG4, CACNG5, CACNG6, CACNG7, CACNG8, CASP3, CD14, CDC25B, CDC42, CHP1, CHP2, CHUK, CRK, CRKL, DAXX, DDIT3, DUSP1, DUSP10, DUSP14, DUSP16, DUSP2, DUSP3, DUSP4, DUSP5, DUSP6, DUSP7, DUSP8, DUSP9, ECSIT, EGF, EGFR, ELK1, ELK4, FAS, FASLG, FGF1, FGF10, FGF11, FGF12, FGF13, FGF14, FGF16, FGF17, FGF18, FGF19, FGF2, FGF20, FGF21, FGF22, FGF23, FGF3, FGF4, FGF5, FGF6, FGF7, FGF8, FGF9, FGFR1, FGFR2, FGFR3, FGFR4, FLNA, FLNB, FLNC, FOS, GADD45A, GADD45B, GADD45G, GNA12, GNG12, GRB2, HRAS, HSPA1A, HSPA1B, HSPA1L, HSPA2, HSPA6, HSPA8, HSPB1, IKBKB, IKBKG, IL1A, IL1B, IL1R1, IL1R2, JMJD7-PLA2G4B, JUN, JUND, KRAS, LAMTOR3, MAP2K1, MAP2K2, MAP2K3, MAP2K4, MAP2K5, MAP2K6, MAP2K7, MAP3K1, MAP3K11, MAP3K12, MAP3K13, MAP3K14, MAP3K2, MAP3K20, MAP3K3, MAP3K4, MAP3K5, MAP3K6, MAP3K7, MAP3K8, MAP4K1, MAP4K2, MAP4K3, MAP4K4, MAPK1, MAPK10, MAPK11, MAPK12, MAPK13, MAPK14, MAPK3, MAPK7, MAPK8, MAPK8IP1, MAPK8IP2, MAPK8IP3, MAPK9, MAPKAPK2, MAPKAPK3, MAPKAPK5, MAPT, MAX, MECOM, MEF2C, MKNK1, MKNK2, MOS, MRAS, MYC, NF1, NFATC2, NFATC4, NFKB1, NFKB2, NGF, NLK, NR4A1, NRAS, NTF3, NTF4, NTRK1, NTRK2, PAK1, PAK2, PDGFA, PDGFB, PDGFRA, PDGFRB, PLA2G10, PLA2G12A, PLA2G12B, PLA2G1B, PLA2G2A, PLA2G2C, PLA2G2D, PLA2G2E, PLA2G2F, PLA2G3, PLA2G4A, PLA2G4B, PLA2G4E, PLA2G5, PLA2G6, PPM1A, PPM1B, PPP3CA, PPP3CB, PPP3CC, PPP3R1, PPP3R2, PPP5C, PRKACA, PRKACB, PRKACG, PRKCA, PRKCB, PRKCG, PRKX, PTPN5, PTPN7, PTPRR, RAC1, RAC2, RAC3, RAF1, RAP1A, RAP1B, RAPGEF2, RASA1, RASA2, RASGRF1, RASGRF2, RASGRP1, RASGRP2, RASGRP3, RASGRP4, RELA, RELB, RPS6KA1, RPS6KA2, RPS6KA3, RPS6KA4, RPS6KA5, RPS6KA6, RRAS, RRAS2, SOS1, SOS2, SRF, STK3, STK4, STMN1, TAB1, TAB2, TAOK1, TAOK2, TAOK3, TGFB1, TGFB2, TGFB3, TGFBR1, TGFBR2, TNF, TNFRSF1A, TP53, TRAF2, TRAF6

Column: mmc1.xlsx-Table_S2-Unnamed_15
Caption: Supplementary data 1
Genes (62): ACSS1, ACSS2, ADH1A, ADH1B, ADH1C, ADH4, ADH5, ADH6, ADH7, AKR1A1, ALDH1A3, ALDH1B1, ALDH2, ALDH3A1, ALDH3A2, ALDH3B1, ALDH3B2, ALDH7A1, ALDH9A1, ALDOA, ALDOB, ALDOC, BPGM, DLAT, DLD, ENO1, ENO2, ENO3, FBP1, FBP2, G6PC1, G6PC2, GALM, GAPDH, GCK, GPI, HK1, HK2, HK3, LDHA, LDHAL6A, LDHAL6B, LDHB, LDHC, PCK1, PCK2, PDHA1, PDHA2, PDHB, PFKL, PFKM, PFKP, PGAM1, PGAM2, PGAM4, PGK1, PGK2, PGM1, PGM2, PKLR, PKM, TPI1

Column: mmc1.xlsx-Table_S2-Unnamed_16
Caption: Supplementary data 1
Genes (133): ALCAM, CADM1, CADM3, CD2, CD22, CD226, CD274, CD276, CD28, CD34, CD4, CD40, CD40LG, CD58, CD6, CD80, CD86, CD8A, CD8B, CD99, CDH1, CDH15, CDH2, CDH3, CDH4, CDH5, CLDN1, CLDN10, CLDN11, CLDN14, CLDN15, CLDN16, CLDN17, CLDN18, CLDN19, CLDN2, CLDN20, CLDN22, CLDN23, CLDN3, CLDN4, CLDN5, CLDN6, CLDN7, CLDN8, CLDN9, CNTN1, CNTN2, CNTNAP1, CNTNAP2, CTLA4, ESAM, F11R, GLG1, HLA-A, HLA-B, HLA-C, HLA-DMA, HLA-DMB, HLA-DOA, HLA-DOB, HLA-DPA1, HLA-DPB1, HLA-DQA1, HLA-DQA2, HLA-DQB1, HLA-DRA, HLA-DRB1, HLA-DRB3, HLA-DRB4, HLA-DRB5, HLA-E, HLA-F, HLA-G, ICAM1, ICAM2, ICAM3, ICOS, ICOSLG, ITGA4, ITGA6, ITGA8, ITGA9, ITGAL, ITGAM, ITGAV, ITGB1, ITGB2, ITGB7, ITGB8, JAM2, JAM3, L1CAM, MADCAM1, MAG, MPZ, MPZL1, NCAM1, NCAM2, NECTIN1, NECTIN2, NECTIN3, NEGR1, NEO1, NFASC, NLGN1, NLGN2, NLGN3, NLGN4X, NRCAM, NRXN1, NRXN2, NRXN3, OCLN, PDCD1, PDCD1LG2, PECAM1, PTPRC, PTPRF, PTPRM, PVR, SDC1, SDC2, SDC3, SDC4, SELE, SELL, SELP, SELPLG, SIGLEC1, SPN, VCAM1, VCAN

Column: mmc1.xlsx-Table_S2-Unnamed_17
Caption: Supplementary data 1
Genes (181): ACAP1, ACAP2, ACAP3, ADRB1, ADRB2, ADRB3, AGAP1, AGAP2, AP2A1, AP2A2, AP2B1, AP2M1, AP2S1, ARAP1, ARAP2, ARAP3, ARF6, ARFGAP1, ARFGAP2, ARFGAP3, ARRB1, ARRB2, ASAP1, ASAP2, ASAP3, CBL, CBLB, CBLC, CCR5, CDC42, CHMP1B, CHMP2A, CHMP2B, CHMP3, CHMP4A, CHMP4B, CHMP4C, CHMP5, CHMP6, CLTA, CLTB, CLTC, CLTCL1, CSF1R, CXCR1, CXCR2, CXCR4, DAB2, DNAJC6, DNM1, DNM1L, DNM2, DNM3, EEA1, EGF, EGFR, EHD1, EHD2, EHD3, EHD4, EPN1, EPN2, EPN3, EPS15, ERBB3, ERBB4, F2R, FGFR2, FGFR3, FGFR4, FLT1, GIT1, GIT2, GRK1, GRK2, GRK3, GRK4, GRK5, GRK6, GRK7, HGS, HLA-A, HLA-B, HLA-C, HLA-E, HLA-F, HLA-G, HRAS, HSPA1A, HSPA1B, HSPA1L, HSPA2, HSPA6, HSPA8, IGF1R, IL2RA, IL2RB, IL2RG, IQSEC1, IQSEC2, IQSEC3, ITCH, KDR, KIT, LDLR, LDLRAP1, MDM2, MET, MVB12A, MVB12B, NEDD4, NEDD4L, NTRK1, PARD3, PARD6A, PARD6B, PARD6G, PDCD6IP, PDGFRA, PIKFYVE, PIP4K2B, PIP5K1A, PIP5K1B, PIP5K1C, PLD1, PLD2, PRKCI, PRKCZ, PSD, PSD2, PSD3, PSD4, RAB11A, RAB11B, RAB11FIP1, RAB11FIP2, RAB11FIP3, RAB11FIP4, RAB11FIP5, RAB22A, RAB31, RAB4A, RAB5A, RAB5B, RAB5C, RABEP1, RBSN, RET, RNF41, RUFY1, SH3GL1, SH3GL2, SH3GL3, SH3GLB1, SH3GLB2, SH3KBP1, SMAP1, SMAP2, SMURF1, SMURF2, SNF8, SRC, STAM, STAM2, STAMBP, TFRC, TRAF6, TSG101, USP8, VPS25, VPS28, VPS36, VPS37A, VPS37B, VPS37C, VPS37D, VPS45, VPS4A, VPS4B, VTA1, WWP1

Column: mmc1.xlsx-Table_S2-Unnamed_18
Caption: Supplementary data 1
Genes (177): ADCY1, ADCY2, ADCY3, ADCY4, ADCY7, ADCY8, ADCY9, ADORA2A, ADORA2B, ADRA1A, ADRA1B, ADRA1D, ADRB1, ADRB2, ADRB3, AGTR1, ATP2A1, ATP2A2, ATP2A3, ATP2B1, ATP2B2, ATP2B3, ATP2B4, AVPR1A, AVPR1B, BDKRB1, BDKRB2, BST1, CACNA1A, CACNA1B, CACNA1C, CACNA1D, CACNA1E, CACNA1F, CACNA1G, CACNA1H, CACNA1I, CACNA1S, CALM1, CALM2, CALM3, CALML3, CALML5, CALML6, CAMK2A, CAMK2B, CAMK2D, CAMK2G, CAMK4, CCKAR, CCKBR, CD38, CHP1, CHP2, CHRM1, CHRM2, CHRM3, CHRM5, CHRNA7, CYSLTR1, CYSLTR2, DRD1, DRD5, EDNRA, EDNRB, EGFR, ERBB2, ERBB3, ERBB4, F2R, GNA11, GNA14, GNA15, GNAL, GNAQ, GNAS, GRIN1, GRIN2A, GRIN2C, GRIN2D, GRM1, GRM5, GRPR, HRH1, HRH2, HTR2A, HTR2B, HTR2C, HTR4, HTR5A, HTR6, HTR7, ITPKA, ITPKB, ITPR1, ITPR2, ITPR3, LHCGR, LTB4R2, MYLK, MYLK2, MYLK3, NOS1, NOS2, NOS3, NTSR1, OXTR, P2RX1, P2RX2, P2RX3, P2RX4, P2RX5, P2RX6, P2RX7, PDE1A, PDE1B, PDE1C, PDGFRA, PDGFRB, PHKA1, PHKA2, PHKB, PHKG1, PHKG2, PLCB1, PLCB2, PLCB3, PLCB4, PLCD1, PLCD3, PLCD4, PLCE1, PLCG1, PLCG2, PLCZ1, PLN, PPID, PPP3CA, PPP3CB, PPP3CC, PPP3R1, PPP3R2, PRKACA, PRKACB, PRKACG, PRKCA, PRKCB, PRKCG, PRKX, PTAFR, PTGER1, PTGER3, PTGFR, PTK2B, RYR1, RYR2, RYR3, SLC25A31, SLC25A4, SLC25A5, SLC25A6, SLC8A1, SLC8A2, SLC8A3, SPHK1, SPHK2, TACR1, TACR2, TACR3, TBXA2R, TNNC1, TNNC2, TRHR, TRPC1, VDAC1, VDAC2, VDAC3

Column: mmc1.xlsx-Table_S3-Table_S3_The_genes_with_strong_positive_and_negative_expression_correlations_with_ACE2_in_pan-cancer
Caption: Supplementary data 1
Genes (221): A1CF, ABCB1, ABCC3, ABCC6, ACMSD, ACSM2A, ACSM2B, ACY3, ADH6, ADIRF, AGMAT, AGXT2, AKR1C3, AKR7A3, ALDH2, ALDOB, ALPI, AMACR, AMN, ANK3, ANKS4B, ANXA13, ANXA4, AQP7, ARHGAP27, ASPNAT, ATP1B1, BCO1, BHMT, BKGD, C11orf52, C1orf216, CA2, CALML4, CCDC198, CCL15, CCSAP, CD24, CDH16, CDHR2, CDHR5, CDK2, CDK2AP1, CES2, CHDH, CHST6, CLDN2, CLRN3, CLTRN, CMBL, CRB3, CRIM1, CYP3A5, CYP3A7, CYS1, DAO, DDC, DOK4, DPP4, EDN1, EHHADH, ELOVL7, ENAM, ENPP3, ENPP7, EPB41L1, EPS8L2, EZR, F2RL1, FCAMR, FGFR4, FOXD3, FUT6, G6PC1, GBA3, GCNT3, GDA, GDF1, GGT1, GGTLC2, GIPC2, GLRX, GLTPD2, GLYAT, GLYATL1, GPD1, GPM6B, GRM8, HAAO, HAO2, HAVCR1, HGD, HHLA2, HNF1A, HNF1B, HNF4A, HNF4G, HOOK1, IL32, IMPA2, IYD, KBTBD11, KCNJ3, KL, KLHDC7A, LEF1, LGALS2, LRRC19, MACC1, MAD2L2, MAOA, MAP7, MFGE8, MIA2, MIOX, MOGAT3, MPC2, MTMR11, MYOM3, NAT8, NCEH1, NEBL, NHERF4, NOSTRIN, NR1H4, OCIAD2, PAQR5, PARP1, PATJ, PAX3, PBLD, PDZK1, PDZK1IP1, PIGR, PLA2G12B, PLEKHA1, PLEKHA7, PLS1, PRAP1, PRODH2, PSRC1, PTPN3, PTPRK, RAB3IP, RASSF6, RBM47, REEP2, RIDA, RNF128, RNF186, RTL4, S1PR2, SCGN, SERPINA6, SERPINF2, SGK2, SHH, SIAE, SLC10A2, SLC13A1, SLC16A9, SLC17A1, SLC17A2, SLC17A3, SLC17A4, SLC1A1, SLC22A11, SLC22A12, SLC22A13, SLC22A2, SLC22A24, SLC22A5, SLC22A6, SLC22A7, SLC23A1, SLC23A3, SLC27A2, SLC28A1, SLC2A2, SLC39A5, SLC3A1, SLC44A3, SLC51B, SLC5A1, SLC5A8, SLC5A9, SLC6A18, SLC6A19, SLCO4C1, SMIM24, SOWAHB, SPNS2, STMN1, TFAP2A, TINAG, TINAGL1, TM4SF5, TMCC2, TMEM174, TMEM176A, TMEM176B, TMEM200A, TMEM201, TMEM252, TMEM37, TMEM82, TMIGD1, TREH, TRIM10, TRIM15, TRIM51, TSPAN1, TSPAN12, TUBB, UGT1A6, UGT1A9, UGT2A3, UNC5CL, USH1C, VIL1, WWC1
